Gene lists read by software from the paper's tables and supplementary files (Rummagene). Names were converted to human gene symbols, whatever the organism studied; row order is not kept.

Genes (7): GAPDH, IFIT1, IRF3, IRF7, MX1, NOD2, RIPK2
Column: JEV2-14-e70152.nxml-TABLE_1-Gene

Paper: PMC12360853
